Paper: PMC6517245
Source: Rummagene, which extracts columns of genes from supplementary tables. Genes are given as human symbols even where the study used another organism, and not in the table's order.

Column: v1.xml-Table_1-Unnamed_16
Genes (7): GSK3B, IKBKB, IRF8, MAPK8, MAPK9, RELA, STAT4
